Paper: PMC11547243
Gene lists read by software from the paper's tables and supplementary files (Rummagene). Names were converted to human gene symbols, whatever the organism studied; row order is not kept.

Column: MOL2-18-2801-s001.xlsx-Table_S1-Table_S1_The_mutation_panel_covering_139_pan-cancer_driver_genes
Genes (20): ACVR1 AKT1 ALK APC APOB AR ARID1A ARID1B ARID2 ATM ATRX AXIN1 B2M BCL10 BCL2 BCL6 BCOR BRAF CARD11 CASP8

Column: MOL2-18-2801-s001.xlsx-Table_S1-Unnamed_1
Genes (20): CBFB CBL CCND1 CCND3 CD79B CDH1 CDK12 CDK4 CDKN1B CDKN2A CIC CREBBP CSMD3 CTCF CTNNB1 DNAJB1 DNMT3A EGFR EP300 EPAS1

Column: MOL2-18-2801-s001.xlsx-Table_S1-Unnamed_2
Genes (20): ERBB2 ERBB3 ERBB4 ERCC3 ETV6 FBXW7 FGFR2 FGFR3 FLT3 FOXA1 FOXL2 FUBP1 GATA3 GNAQ GNAS H3-3A H3C2 HNF1A HRAS IDH1

Column: MOL2-18-2801-s001.xlsx-Table_S1-Unnamed_3
Genes (20): IDH2 IKZF1 IL7R IRF4 JAK2 JUN KDM6A KDR KEAP1 KIT KLF4 KMT2C KMT2D KRAS LRP1B MAP2K1 MAP2K2 MAP2K4 MAP3K1 MAPK1

Column: MOL2-18-2801-s001.xlsx-Table_S1-Unnamed_4
Genes (20): MAX MED12 MET MTOR MYCN MYOD1 NF1 NFE2L2 NOTCH1 NOTCH2 NRAS NSD1 NTRK1 PAX5 PBRM1 PDGFRA PIK3CA PIK3R1 PMS2 POLE

Column: MOL2-18-2801-s001.xlsx-Table_S1-Unnamed_5
Genes (20): PPP2R1A PPP6C PTEN PTPN11 RAC1 RAF1 RARA RB1 RET RHOA RNF43 ROS1 RPL22 RUNX1 SETD2 SF3B1 SMAD2 SMAD3 SMAD4 SMARCA4

Column: MOL2-18-2801-s001.xlsx-Table_S1-Unnamed_6
Genes (19): SMARCB1 SMO SPOP SRSF2 STAG2 STAT3 STK11 TBX3 TCF7L2 TET1 TGFBR2 TP53 TP63 TRAF7 TSC1 U2AF1 VHL WT1 XPO1

Column: MOL2-18-2801-s001.xlsx-Table_S2-Table_S2_Hotspots_detected_in_PDAC_cfDNA_dataset
Genes (7): ATM CTNNB1 GNAS KRAS NOTCH2 SF3B1 TP53
